Paper: PMC9492672 (part 35 of 35)
Gene lists read by software from the paper's tables and supplementary files (Rummagene). Names were converted to human gene symbols, whatever the organism studied; row order is not kept.

Column: 41467_2022_33140_MOESM7_ESM.xlsx-322320_3_data_set_6842451_rh6lh-migraines
Caption: Based on manually curated information in the Ingenuity Pathway Analysis (IPA) database (Supplementary Data **4**)  Supplementary Data 4
Genes (144): ABAT, ADORA1, ADORA2A, ADORA2B, ADRA1A, ADRA1B, ADRA1D, ADRA2A, ADRA2B, ADRA2C, ADRB1, ADRB2, AGTR1, ALDH5A1, ALOX5, ASIC1, CA1, CA12, CA13, CA14, CA2, CA3, CA4, CA5A, CA5B, CA6, CA7, CA9, CACNA1A, CACNA1C, CACNA1D, CACNA1F, CACNA1G, CACNA1H, CACNA1I, CACNA1S, CACNA2D1, CACNA2D2, CACNA2D3, CACNA2D4, CACNB2, CALCRL, CD247, CHRM1, CHRM2, CHRM3, CHRM4, CHRM5, CLU, CX3CR1, CXCL8, DRD1, DRD2, DRD3, DRD4, DRD5, ESR1, ESR2, F10, F2, FHL1, FRAT2, GABRA1, GABRA2, GABRA3, GABRA4, GABRA5, GABRA6, GABRB1, GABRB2, GABRB3, GABRD, GABRE, GABRG2, GABRP, GAD2, GRIK1, GRIN1, GRIN2A, GRIN2B, GRIN2C, GRIN2D, GRIN3A, GRIN3B, HRH1, HTR1A, HTR1B, HTR1D, HTR1E, HTR1F, HTR2A, HTR2B, HTR2C, HTR3A, HTR3B, HTR3C, HTR4, HTR7, ITGA2B, JUNB, KCNK18, LPCAT1, MAOA, MLH3, MTHFR, MTNR1A, NR3C1, OPRD1, OPRK1, OPRM1, P2RY1, PDE4B, PDE4D, PGR, PTGS1, PTGS2, SCN10A, SCN11A, SCN1A, SCN1B, SCN2A, SCN2B, SCN3A, SCN3B, SCN4A, SCN4B, SCN5A, SCN9A, SIGMAR1, SLC18A1, SLC18A2, SLC4A4, SLC6A2, SLC6A3, SLC6A4, SNAP25, SNRPD3, SPARC, SRD5A1, STIM1, TNF, TSPO, VIP, VWF

Column: 41467_2022_33140_MOESM7_ESM.xlsx-322320_3_data_set_6842451_rh6lh-neurological_disorder
Caption: Based on manually curated information in the Ingenuity Pathway Analysis (IPA) database (Supplementary Data **4**)  Supplementary Data 4
Genes (650): ABAT, ABCA8, ABL1, ACHE, ACTC1, ACTN3, ADAM10, ADAM17, ADAMTS1, ADAMTSL1, ADIRF, ADORA1, ADORA2A, ADORA2B, ADRA1A, ADRA1B, ADRA1D, ADRA2A, ADRA2B, ADRA2C, ADRB1, ADRB2, AGT, AGTR1, AIFM1, AIMP2, AK5, AKAP11, ALB, ALCAM, ALDH5A1, ALOX5, ALS2, AMPD3, ANXA1, ANXA2, ANXA5, AP1S2, APBB1, APOD, APOE, APP, AQP4, AR, AREG, ARHGDIB, ARL6IP5, ARPP21, ARRB1, ARSG, ASAH1, ASCC1, ASCL1, ASIC1, ATF3, ATF4, ATP13A2, ATP4A, ATP4B, ATP7A, ATXN1, ATXN2, AVPR2, AXL, B4GALT6, BAD, BAX, BCAS1, BCHE, BCL2, BCL2L1, BCR, BDNF, BECN1, BICD2, BRINP1, BSCL2, BSG, BST2, BTC, BTNL2, C1QB, C3, C5, C6orf15, C9orf72, CACNA1B, CACNA1C, CACNA1D, CAPN2, CAPN3, CAPZB, CASP1, CASP3, CASP8, CBLB, CCNG2, CCS, CCT2, CD36, CD44, CD47, CD52, CD74, CDC42EP3, CDCP2, CDKN1A, CDSN, CELF2, CHAT, CHGA, CHGB, CHMP1A, CHMP2B, CHRM1, CHRM2, CHRM3, CHRM4, CHRM5, CHRNA1, CHRNA2, CHRNA4, CHRNB1, CHRNB2, CHRND, CLU, CNP, CNTF, COL1A1, COL1A2, COL25A1, COL3A1, COLGALT2, COMT, COPE, COQ7, CPT1A, CREB3L1, CREBBP, CRYAB, CSE1L, CSF1, CSF3R, CST3, CTF1, CTIF, CTNNA3, CTSB, CTSS, CXCL12, CXCR3, CYP26B1, CYP51A1, CYSLTR1, DAB1, DBNL, DCK, DCTN2, DDC, DHCR24, DHCR7, DHODH, DHX16, DLG2, DMPK, DNAJB2, DNAJC1, DNAJC13, DNAJC6, DOCK8, DPP6, DRD1, DRD2, DRD3, DRD4, DRD5, DYNC1H1, DYSF, E2F1, EGLN1, EGR1, EHMT2, EIF2AK3, EIF4A1, EIF4G1, ELN, ELOVL1, ELOVL7, ENO2, EP300, EPHX2, EPSTI1, ERBB3, ERBB4, ESR1, ESR2, ETFDH, ETS2, ETV1, EZR, F2RL1, FABP3, FADD, FADS3, FAM149A, FAM171A1, FARSB, FAS, FASN, FBLN1, FBLN5, FBP2, FBXO38, FBXO7, FDFT1, FGF2, FGF20, FGFR3, FHDC1, FHIT, FHL3, FIG4, FLOT1, FMN2, FOXF2, FOXO1, FOXP3, FTL, FUBP1, FUCA1, FURIN, FUS, GABBR1, GABBR2, GABRA1, GABRA2, GABRA3, GABRA4, GABRA5, GABRA6, GABRB1, GABRB2, GABRB3, GABRD, GABRE, GABRG2, GABRP, GABRQ, GABRR1, GABRR2, GABRR3, GAD2, GADD45A, GAL, GALC, GALNT3, GAP43, GATM, GBA1, GCH1, GDAP1, GDNF, GEMIN2, GFAP, GGPS1, GIGYF2, GLE1, GNAS, GNRH1, GNRHR, GPHN, GPNMB, GPS2, GPX4, GRIA1, GRIN1, GRIN2A, GRIN2B, GRIN2C, GRIN2D, GRIN3A, GRIN3B, GRN, GSDMD, GSK3B, HAVCR2, HCRTR1, HCRTR2, HDAC4, HIVEP3, HLA-DMA, HLA-DQB2, HMGCR, HMOX2, HNRNPA2B1, HPRT1, HRH1, HRH2, HRH3, HRK, HSPA5, HSPB3, HSPB8, HTR1A, HTR2A, HTR2B, HTR2C, HTR3A, HTR6, HTRA2, IDO1, IFIT1, IFNAR1, IGF1, IGF1R, IGFALS, IGHMBP2, IGSF5, IL10, IL18, IL1A, IL1B, IL1R2, IL2, IL2RA, IL2RB, IL4, IL6, IL7R, IMPDH2, INA, IRF7, ISG15, ITGA4, ITGAV, ITLN1, ITPKB, ITPR2, KCNA2, KCNA3, KCNA4, KCNB1, KCNB2, KCNC1, KCNC2, KCNC3, KCND1, KCND2, KCND3, KCNH2, KCNH7, KCNMA1, KCNQ1, KDR, KEAP1, KIAA0040, KIF1B, KIF5A, KIT, KRT20, LAMP1, LDLR, LMOD1, LOXL3, LPL, LRG1, LRRK2, LTF, LUM, LY6E, M6PR, MAGED1, MAOB, MAP1B, MAP2K1, MAPK1, MAPT, MBP, MCU, MEF2D, MERTK, MICU1, MN1, MOG, MPZ, MR1, MS4A1, MT-CYB, MT-ND1, MT-ND5, MT-ND6, MTNR1A, MTR, MVK, MX1, MXD3, MYF6, MYH3, MYH8, MYL5, MYOG, NDRG2, NDUFS4, NDUFV2, NEDD4, NEFH, NEFL, NEFM, NEK1, NFE2L1, NFIL3, NFKB2, NGFR, NLRP3, NNMT, NOP56, NOS1, NOS2, NOTCH4, NQO2, NR1H3, NR3C1, NR4A2, NRCAM, NRG1, NRXN1, NSG2, NTRK2, NXPH1, OAS1, OAS3, OCLN, OPRD1, OPTN, P2RX7, PACRG, PAK1, PASD1, PAWR, PBX1, PCNA, PDE4B, PDE4D, PDE5A, PDGFC, PDIA3, PFDN1, PFKP, PGAM2, PGF, PGR, PIAS2, PIN1, PINK1, PIP4P2, PLA2G6, PLEKHG5, PLK2, PMP22, PNPO, PODXL, POLA1, POLE, POLE2, POLE3, POLE4, PON1, POU2F3, PPARGC1B, PRDM2, PRDX2, PRKAR1A, PRKN, PRNP, PRPH, PRRC2A, PSAP, PTGES3, PTGS1, PTGS2, PTPN5, PTPRC, PVALB, RAB39B, RBFOX1, REEP1, RELA, RET, RHOA, RHOB, RNF10, RNF114, RNF14, RNF5, RNF6, RPL17, RRAD, RREB1, RRM1, RRM2, RRM2B, RSAD2, RTN1, RTN4, RYR3, S100A10, S100A13, S100A4, S100A6, SATB1, SCARB2, SCN10A, SCN11A, SCN1A, SCN1B, SCN2A, SCN2B, SCN3A, SCN3B, SCN4A, SCN4B, SCN5A, SCN7A, SCN8A, SCN9A, SCYL1, SCYL3, SELENOF, SEMA5A, SERPING1, SETX, SGK1, SH3GL2, SHROOM3, SIGMAR1, SLC18A2, SLC1A1, SLC1A2, SLC1A3, SLC1A4, SLC1A6, SLC1A7, SLC24A3, SLC25A6, SLC52A2, SLC52A3, SLC5A7, SLC6A2, SLC6A3, SLC6A4, SLC7A6, SNAP25, SNCA, SNCAIP, SNCB, SNCG, SOD1, SOX10, SOX4, SOX9, SPAG16, SPAM1, SPARC, SPARCL1, SPG11, SPG7, SPP1, SQLE, SQSTM1, SREBF1, SREBF2, SRRM2, ST8SIA4, STAP1, STUB1, SUMO3, SUSD1, SV2A, SYN1, SYN2, SYNJ1, TARDBP, TBK1, TBP, TCF19, TCF7L2, TDRKH, TF, TFRC, TGFA, TGM2, TH, THY1, TIMP1, TLR2, TLR4, TM7SF2, TMED10, TMEM200C, TNC, TNF, TNFRSF1A, TNFSF12, TNK2, TNNC1, TNR, TOP2A, TOP2B, TOX3, TP53, TP53BP2, TRIB3, TRIM22, TRIM27, TRIP4, TRPM7, TRPV4, TSPAN8, TSPO, TUBA4A, TUBB2B, UBA1, UBB, UBQLN2, ULK2, UNC13C, UPF1, UPF3A, UPF3B, USP24, USP36, USP37, VAMP1, VAPB, VCP, VDR, VEGFA, VIM, VLDLR, VPS13C, VRK1, WWTR1, XIAP, ZFP36L1, ZFP36L2, ZFP64, ZFYVE26, ZNF106, ZNF184, ZNF7

Column: 41467_2022_33140_MOESM7_ESM.xlsx-322320_3_data_set_6842451_rh6lh-multiple_sclerosis
Caption: Based on manually curated information in the Ingenuity Pathway Analysis (IPA) database (Supplementary Data **4**)  Supplementary Data 4
Genes (228): ACHE, ADAM10, ADAM17, ADORA2B, ADRA1A, ADRA1B, ADRA1D, ADRA2A, ADRA2B, ADRA2C, ADRB1, ADRB2, AGT, AGTR1, AK5, ALCAM, ALOX5, ANXA1, APP, AREG, ARRB1, ASCL1, ASIC1, ATP4A, ATP4B, AXL, B4GALT6, BCHE, BCL2, BRINP1, BSG, BST2, BTC, BTNL2, C3, C5, C6orf15, CACNA1B, CASP1, CBLB, CD44, CD47, CD52, CDSN, CHRM1, CHRM2, CHRM3, CHRM4, CHRM5, CHRNA4, CNTF, CREB3L1, CRYAB, CSF3R, CST3, CTNNA3, CTSS, CXCL12, CXCR3, CYP51A1, CYSLTR1, DCK, DHCR24, DHCR7, DHODH, DHX16, DOCK8, DRD2, DRD5, EGR1, EHMT2, EIF2AK3, EPSTI1, ESR1, ESR2, F2RL1, FAS, FDFT1, FGF2, FGFR3, FHIT, FOXP3, FURIN, GABBR1, GABBR2, GABRA1, GABRA2, GABRA3, GABRA4, GABRA5, GABRA6, GABRB1, GABRB2, GABRB3, GABRD, GABRE, GABRG2, GABRP, GABRQ, GABRR1, GABRR2, GABRR3, GAL, GGPS1, GRIN1, GRIN2A, GRIN2B, GRIN2C, GRIN2D, GRIN3A, GRIN3B, GSDMD, HAVCR2, HCRTR1, HCRTR2, HLA-DMA, HLA-DQB2, HMGCR, HRH1, HRH2, HSPA5, HTR3A, IDO1, IFIT1, IFNAR1, IL10, IL18, IL1B, IL2RA, IL2RB, IL4, IL7R, IMPDH2, IRF7, ISG15, ITGA4, ITGAV, KCNA2, KCNA3, KCNA4, KCNB1, KCNB2, KCNC1, KCNC2, KCNC3, KCND1, KCND2, KCND3, KCNH2, KCNH7, KCNMA1, KCNQ1, KEAP1, KIF1B, KIT, KRT20, LY6E, M6PR, MAP2K1, MAPT, MBP, MERTK, MOG, MR1, MS4A1, MTR, MVK, MX1, MXD3, NDUFS4, NGFR, NLRP3, NOS2, NOTCH4, NR1H3, NR3C1, NRCAM, NTRK2, OAS1, OAS3, OCLN, P2RX7, PDIA3, PGF, POLA1, POLE, POLE2, POLE3, POLE4, POU2F3, PRRC2A, PTGS1, PTGS2, PTPRC, RELA, RRM1, RRM2, RRM2B, RSAD2, RTN4, SCN4A, SCN5A, SERPING1, SIGMAR1, SLC1A4, SLC24A3, SLC6A2, SLC6A3, SLC6A4, SNAP25, SPAG16, SPP1, SQLE, SV2A, TCF19, TCF7L2, TLR2, TM7SF2, TNC, TNF, TNFRSF1A, TNFSF12, TOP2A, TOP2B, TP53BP2, TRIM22, TSPO, VDR

Column: 41467_2022_33140_MOESM7_ESM.xlsx-322320_3_data_set_6842451_rh6lh-parkinsonism
Caption: Based on manually curated information in the Ingenuity Pathway Analysis (IPA) database (Supplementary Data **4**)  Supplementary Data 4
Genes (266): ABL1, ACHE, ADAMTSL1, ADORA1, ADORA2A, ADORA2B, ADRA1A, ADRA1B, ADRA1D, ADRA2A, ADRA2B, ADRA2C, ADRB1, ADRB2, AIFM1, AIMP2, ALB, ANXA2, AP1S2, APBB1, APOD, APOE, APP, AQP4, ARHGDIB, ARL6IP5, ATF4, ATP13A2, ATXN2, AVPR2, BAX, BCAS1, BCHE, BCL2, BCL2L1, BCR, BDNF, BECN1, CACNA1B, CACNA1C, CACNA1D, CAPN3, CAPZB, CD74, CDCP2, CHAT, CHGA, CHRM1, CHRM2, CHRM3, CHRM4, CHRM5, CHRNA2, CHRNA4, CHRNB2, CNP, COLGALT2, COMT, COPE, COQ7, CRYAB, CSE1L, CTIF, CTNNA3, CTSB, DBNL, DDC, DLG2, DNAJC1, DNAJC13, DNAJC6, DRD1, DRD2, DRD3, DRD4, DRD5, E2F1, EGLN1, EIF4G1, ELOVL1, ELOVL7, ENO2, EPHX2, FAM171A1, FARSB, FBXO7, FGF20, FLOT1, FTL, FUBP1, GABRA1, GABRA2, GABRA3, GABRA4, GABRA5, GABRA6, GABRB1, GABRB2, GABRB3, GABRD, GABRE, GABRG2, GABRP, GALC, GALNT3, GAP43, GBA1, GCH1, GFAP, GIGYF2, GNAS, GPS2, GRIA1, GRIN1, GRIN2A, GRIN2B, GRIN2C, GRIN2D, GRIN3A, GRIN3B, GSK3B, HIVEP3, HMOX2, HRH1, HRH3, HTR1A, HTR2A, HTR2B, HTR2C, HTR3A, HTRA2, IGF1, IGSF5, IL10, IL1A, IL1B, IL1R2, IL2, IL4, IL6, ITLN1, ITPKB, KCNH2, KCNH7, KCNQ1, KDR, KIF1B, LAMP1, LOXL3, LRG1, LRRK2, LTF, MAOB, MAP1B, MAPT, MBP, MCU, MEF2D, MICU1, MOG, MT-ND1, MT-ND5, MT-ND6, MTNR1A, NDRG2, NDUFV2, NEDD4, NFE2L1, NOS1, NOS2, NQO2, NR4A2, NRG1, NSG2, NTRK2, PACRG, PAK1, PASD1, PBX1, PCNA, PDE4B, PDE4D, PDE5A, PFDN1, PIAS2, PIN1, PINK1, PIP4P2, PLA2G6, PLK2, PODXL, PRDM2, PRDX2, PRKN, PRNP, PTGES3, PTGS2, PTPN5, RAB39B, RELA, RET, RNF10, RNF114, RNF5, RPL17, RREB1, RTN1, RTN4, S100A10, SATB1, SCARB2, SCN3A, SCN5A, SELENOF, SEMA5A, SGK1, SH3GL2, SIGMAR1, SLC18A2, SLC25A6, SLC6A2, SLC6A3, SLC6A4, SNAP25, SNCA, SNCAIP, SNCB, SNCG, SOD1, SPARCL1, SPP1, SRRM2, ST8SIA4, STAP1, STUB1, SUMO3, SV2A, SYN1, SYN2, SYNJ1, TBP, TGM2, TH, THY1, TLR4, TMED10, TMEM200C, TNF, TNK2, TNR, TOX3, TP53, TRIB3, TRPM7, TSPO, TUBB2B, UBB, ULK2, UNC13C, USP24, USP36, USP37, VIM, VPS13C, ZNF184, ZNF7

Column: 41467_2022_33140_MOESM7_ESM.xlsx-322320_3_data_set_6842451_rh6lh-psychological_disorder
Caption: Based on manually curated information in the Ingenuity Pathway Analysis (IPA) database (Supplementary Data **4**)  Supplementary Data 4
Genes (781): ABAT, ABCA13, ABI1, ABLIM1, ABLIM3, ACAD11, ACE, ACHE, ACOT6, ACSBG1, ACTA2, ACTL6B, ADAMTS14, ADAMTS3, ADCY7, ADGRF4, ADORA1, ADORA2A, ADRA1A, ADRA1B, ADRA1D, ADRA2A, ADRA2B, ADRA2C, ADRB1, ADRB2, AFG2A, AGTR1, AHCY, AKAP10, AKAP11, AKT1, ALDH5A1, ALDOC, AMPH, ANK3, ANKK1, ANKRD6, ANXA6, AP1G1, APBA2, APOA1, APOA4, APOB, APOD, APOE, APP, AQP4, ARHGAP33, ARRB2, ARSA, ASB2, ASCC2, ATF2, ATG5, ATP1A1, ATP1A4, ATP1B1, ATP2B2, ATP4A, ATP4B, ATP5F1C, ATP6V1B2, ATXN1, ATXN2L, AVP, BCHE, BCL6, BDNF, BPIFC, BTD, BTG2, C3, C5, CA1, CA10, CA12, CA13, CA14, CA2, CA3, CA4, CA5A, CA5B, CA6, CA7, CA9, CACNA1A, CACNA1B, CACNA1C, CACNA1G, CACNA1H, CACNA1I, CACNA2D1, CACNA2D2, CACNA2D3, CACNA2D4, CACNB2, CACNG2, CAD, CADM3, CADPS2, CALB1, CALY, CAMK2A, CAP2, CAPN6, CASP6, CASQ1, CAV1, CCDC60, CCKAR, CCKBR, CD24, CD3E, CD46, CDC25B, CDKN1B, CELF2, CEP68, CERK, CFAP299, CHGA, CHI3L1, CHRM1, CHRM2, CHRM3, CHRM4, CHRM5, CHRNA1, CHRNA10, CHRNA2, CHRNA3, CHRNA4, CHRNA5, CHRNA6, CHRNA9, CHRNB1, CHRNB2, CHRNB3, CHRNB4, CHRND, CHRNE, CHRNG, CHST11, CIT, CLOCK, CLPX, CLTB, CLU, CMTM8, CMYA5, CNBD1, CNKSR1, CNNM2, CNP, CNTF, CNTNAP1, COL3A1, COMT, COQ7, CPLX1, CPLX2, CREB1, CRH, CRHBP, CRHR2, CROT, CRYAB, CRYM, CSF3R, CSMD1, CSRP1, CTNNA2, CTR9, CTSB, CUX2, CXCL10, CXCL12, CXCL8, CYP3A4, DAAM2, DAB1, DACH1, DAO, DAP3, DBH, DCLK3, DDC, DDR1, DEGS2, DGCR2, DGKH, DHPS, DICER1, DIMT1, DIP2C, DISC1, DLAT, DLG2, DLG3, DLG4, DLX1, DNAH10, DNM1, DNMT1, DPP10, DPYD, DPYSL2, DRD1, DRD2, DRD3, DRD4, DRD5, DRP2, DTNBP1, DUSP1, E2F1, EBF1, EDEM2, EGF, EGFR, EGR4, ELAVL4, ELK1, ENSA, EPHX2, ERBB3, ERBB4, ESAM, ESR1, ESR2, ETFDH, EWSR1, EYA3, FABP6, FABP7, FAM3C, FAM3D, FASTKD5, FGF9, FGFR1, FKBP4, FKBP5, FNDC3B, FNTA, FOLH1, FOXD3, FOXO3, FREM2, FRMD4B, FRRS1, FSHB, FXR2, FXYD1, FYN, FZR1, GABRA1, GABRA2, GABRA3, GABRA4, GABRA5, GABRA6, GABRB1, GABRB2, GABRB3, GABRD, GABRE, GABRG2, GABRP, GABRQ, GABRR1, GABRR2, GABRR3, GAD1, GAD2, GAP43, GAS6, GATM, GFAP, GLDC, GLRB, GLRX, GLT1D1, GNAI1, GNAS, GNG2, GNPAT, GOT1, GPC1, GPR153, GPR37, GPX4, GRIA1, GRIA2, GRIA3, GRID1, GRIK1, GRIK2, GRIK3, GRIK5, GRIN1, GRIN2A, GRIN2B, GRIN2C, GRIN2D, GRIN3A, GRIN3B, GRINA, GRIP2, GRM1, GRM3, GRM5, GRM7, GSK3B, GSS, GTF2IRD1, GTPBP1, HADH, HCN3, HCRTR1, HCRTR2, HGS, HIPK3, HMGCR, HMGCS2, HORMAD2, HPCAL1, HPRT1, HRH1, HRH2, HRH3, HSD17B2, HSD17B6, HSPG2, HSPH1, HTR1A, HTR1B, HTR1D, HTR2A, HTR2B, HTR2C, HTR3A, HTR3B, HTR3C, HTR4, HTR5A, HTR6, HTR7, HTRA2, HTT, HUWE1, HYDIN, IBTK, IDE, IGFBP2, IL10, IL18, IL1A, IL1B, IL1RN, IL2, IL2RB, IL4, IL6, IL6R, IMPA2, INS, INSR, INTS6, IPCEF1, ITGA6, ITGB5, ITIH4, KCNH2, KCNH7, KCNK1, KCNK2, KCNN3, KCNQ1, KHDRBS1, KIAA1549L, KIF5B, KLF12, KLF3, KLF5, KMT2C, KRAS, KRT17, LAMA1, LAMA2, LAMP3, LARGE1, LEMD2, LETMD1, LGALS1, LGALS3, LHPP, LIN7B, LMAN2L, LMNB2, LMO4, LPL, LRFN2, LRP4, LRRC23, LRRC8B, MAG, MAGI2, MAL, MANEA, MAOA, MAOB, MAPK8, MAPK9, MAPT, MARCKS, MC4R, MCCC1, MCEE, MCTP1, MDFI, ME1, MECP2, MED12, MICAL2, MLC1, MLLT11, MMAA, MMD, MPDZ, MPST, MRPL3, MRPL39, MRPL48, MRPS12, MRPS22, MSC, MSH2, MSH3, MSRB2, MT-ATP6, MT-CO2, MT-ND4, MT1X, MT3, MTHFR, MTMR9, MTNR1A, MTO1, MTOR, MTR, MYH9, MYOM1, MYOZ3, NAPA, NCAM1, NCAN, NDN, NDUFA6, NDUFS1, NDUFS8, NDUFV1, NDUFV2, NEFL, NEFM, NEK11, NELL1, NELL2, NFKBIA, NID1, NKAIN2, NLGN2, NLRP12, NME6, NMT2, NNMT, NOS1, NOTCH4, NPAS3, NPRL2, NPY, NR2E1, NR3C1, NR3C2, NR4A2, NREP, NRG1, NRGN, NRXN1, NSF, NT5C2, NTF3, NTNG2, NTRK2, NUPR1, OLFM1, OPRD1, OPRK1, OPRL1, OPRM1, OSBPL6, OXCT1, OXTR, PACSIN3, PAG1, PALB2, PCDH8, PCLO, PCP4, PCSK1, PDE10A, PDE1A, PDE2A, PDE3A, PDE3B, PDE4B, PDE4D, PDE5A, PDE6C, PDE7A, PDE7B, PDP1, PDYN, PDZRN3, PFDN6, PGR, PHTF2, PICK1, PIK3R1, PITPNM1, PLCD1, PLCL2, PLP1, PML, PMM1, PMP22, PNPLA8, POC1B, POMC, POU3F2, PPARA, PPARG, PPP1R1B, PPP1R9B, PPP3CA, PPP3CB, PPP3CC, PRDX1, PRDX2, PRDX6, PRKAG2, PRKAR1A, PRKAR2B, PRKCA, PRKCB, PRKCD, PRKCI, PRKCSH, PRODH2, PRP4K, PRPF19, PRPF4, PRRT1, PRUNE1, PSEN1, PSIP1, PSKH1, PSMA7, PSMB4, PSMD13, PTGFR, PTGIS, PTGS1, PTGS2, PTK2, PTN, PTPN1, PTPRM, PTPRU, PVALB, QKI, RAB32, RABGAP1L, RAP1GAP, RARB, RARG, RB1CC1, RBFOX1, RCAN1, RCAN2, RECK, RELA, RELN, RGS12, RGS4, RGS7, RIMS3, RING1, RIT2, RNPEPL1, ROBO1, RPS19BP1, RSU1, RTF1, RTN1, RTN2, RTN4, RTN4R, RUSC1, RXRA, RXRB, RXRG, RYK, RYR2, S100A1, S100A6, SAMTOR, SAP30BP, SCAF8, SCD5, SCG2, SCG5, SCN10A, SCN11A, SCN1A, SCN1B, SCN2A, SCN2B, SCN3A, SCN3B, SCN4A, SCN4B, SCN5A, SCN7A, SCN8A, SCN9A, SEMA3A, SEMA3F, SEMA5A, SERPINE1, SERPINI1, SETD1A, SEZ6, SFPQ, SGK1, SHANK3, SIGMAR1, SIRT1, SLAMF9, SLC12A2, SLC12A5, SLC12A9, SLC17A7, SLC18A1, SLC18A2, SLC1A1, SLC1A2, SLC1A3, SLC1A4, SLC1A6, SLC1A7, SLC24A4, SLC25A16, SLC26A7, SLC26A8, SLC30A3, SLC31A2, SLC35F3, SLC5A7, SLC6A1, SLC6A15, SLC6A2, SLC6A3, SLC6A4, SLC7A11, SMARCA2, SMIM30, SMURF1, SNAP23, SNAP25, SNCB, SND1, SNRK, SNX27, SORBS3, SOX10, SOX5, SP4, SREBF1, SREBF2, SRR, SSR1, SST, STAC2, STAT3, STMN2, STRA6, STRA8, STX1A, SULT4A1, SUMO3, SV2A, SWAP70, SYDE1, SYK, SYMPK, SYN1, SYN2, SYN3, SYNE1, SYP, SYT1, SYT2, SYT3, SYT4, TACR1, TACR2, TAGLN3, TARBP1, TAX1BP3, TBR1, TBX21, TCF4, TCF7L1, TCF7L2, TDRD9, TEKT5, TENM4, TF, THBS1, THOC1, THRA, THRB, TIAM1, TIMM22, TLE4, TLR5, TMC4, TMEM243, TMTC1, TNF, TNFRSF1A, TNIK, TOB1, TPH1, TPH2, TRAF3, TRAK1, TRANK1, TRERF1, TRIM26, TRRAP, TSPO, TSPYL1, TTBK1, TTR, TUBA8, TXNIP, TYMS, UBE2S, UBE2V2, UBR1, UPF3A, VAMP1, VIM, VPS39, VSNL1, WDR11, WHRN, XDH, YWHAH, ZBTB43, ZC3HAV1L, ZFAND3, ZFHX3, ZKSCAN1, ZNF215, ZNF7, ZNF804A, ZSCAN9

Column: 41467_2022_33140_MOESM7_ESM.xlsx-322320_3_data_set_6842451_rh6lh-schizophrenia_spectrum_disorder
Caption: Based on manually curated information in the Ingenuity Pathway Analysis (IPA) database (Supplementary Data **4**)  Supplementary Data 4
Genes (543): ABAT, ABCA13, ABLIM3, ACE, ACHE, ACOT6, ACSBG1, ACTA2, ADAMTS3, ADCY7, ADGRF4, ADRA1A, ADRA1B, ADRA1D, ADRA2A, ADRA2B, ADRA2C, ADRB1, ADRB2, AFG2A, AGTR1, AKAP11, AKT1, ALDH1A3, ALDH5A1, ALDOC, AMPD1, AMPH, ANK3, AP1G1, APBA2, APOA1, APOA4, APOB, APOD, APP, ARX, ASCC2, ATF2, ATG7, ATP1A1, ATP1A4, ATP2B2, ATP4A, ATP4B, ATP6V1B2, ATXN1, AUTS2, BCHE, BDNF, BPIFC, BRWD1, BTG2, C3, C5, CA1, CA12, CA13, CA14, CA2, CA3, CA4, CA5A, CA5B, CA6, CA7, CA9, CACNA1A, CACNA1B, CACNA1C, CACNA1G, CACNA1H, CACNA1I, CACNA2D1, CACNA2D2, CACNA2D3, CACNA2D4, CACNG2, CAD, CADM3, CADPS2, CALB1, CALY, CAP2, CAV1, CCDC60, CCKAR, CD24, CDKL5, CDKN1B, CELF2, CENPE, CERK, CHD8, CHI3L1, CHRM1, CHRM2, CHRM3, CHRM4, CHRM5, CHRNA1, CHRNA10, CHRNA2, CHRNA3, CHRNA4, CHRNA5, CHRNA6, CHRNA9, CHRNB1, CHRNB2, CHRNB3, CHRNB4, CHRND, CHRNE, CHRNG, CIT, CLTB, CMYA5, CNNM2, CNP, CNTF, CNTNAP1, CNTNAP2, COL3A1, COMT, CPLX1, CPLX2, CRHBP, CRYM, CSMD1, CSRP1, CTNNA2, CTSB, CUX2, CXCL12, CYP3A4, DAAM2, DAB1, DAO, DDR1, DGCR2, DHPS, DICER1, DISC1, DLG2, DLG3, DLG4, DNAH10, DNM1, DNMT1, DPYD, DPYSL2, DRD1, DRD2, DRD3, DRD4, DRD5, DRP2, DTNBP1, DUSP1, E2F1, EBF1, EDEM2, EGF, EGFR, EGR4, ELAVL4, ELK1, EN2, EPHX2, ERBB3, ERBB4, ESAM, ESR1, ESR2, EWSR1, FABP7, FAM3C, FAM3D, FASTKD5, FNTA, FOLH1, FOXN1, FREM2, FRRS1, FSHB, FXR2, FXYD1, GABRA1, GABRA2, GABRA3, GABRA4, GABRA5, GABRA6, GABRB1, GABRB2, GABRB3, GABRD, GABRE, GABRG2, GABRP, GABRQ, GABRR1, GABRR2, GABRR3, GAD1, GAD2, GAP43, GFAP, GLO1, GLRB, GLRX, GNAI1, GNG2, GNPAT, GOT1, GPC1, GPR153, GPR37, GRID1, GRIK1, GRIK3, GRIK5, GRIN1, GRIN2A, GRIN2B, GRIN2C, GRIN2D, GRIN3A, GRIN3B, GRINA, GRIP2, GRM1, GRM3, GRM5, GRM7, GSK3B, GSS, GTF2IRD1, GTPBP1, HCN3, HIPK3, HMGCR, HPCAL1, HPRT1, HRH1, HRH2, HRH3, HSPG2, HSPH1, HTR1A, HTR1B, HTR1D, HTR2A, HTR2B, HTR2C, HTR3A, HTR3B, HTR3C, HTR4, HTR5A, HTR6, HTR7, HYDIN, IL18, IL1RN, IL2, IL4, IL6, IL6R, INS, INSR, INTS6, IPCEF1, ITGA6, KCNH2, KCNH7, KCNK1, KCNQ1, KIAA1549L, KLF12, KLF5, KMT2C, LAMA1, LAMA2, LAMB3, LARGE1, LEMD2, LGALS1, LIN7B, LMO4, LRFN2, LRRC8B, MAG, MAGI2, MAL, MANEA, MAOA, MAOB, MARCKS, MC4R, MECP2, MLC1, MLLT11, MMD, MPDZ, MT-ATP6, MT-CO2, MT-ND4, MTHFR, MTMR9, MTNR1A, MTOR, MTR, MYBBP1A, NAPA, NCAM1, NDN, NDUFA6, NDUFV1, NDUFV2, NEFL, NEFM, NELL1, NELL2, NFKBIA, NLGN3, NLRP12, NOS1, NOTCH4, NPAS3, NPRL2, NPY, NR3C1, NREP, NRG1, NRP2, NRXN1, NRXN3, NSF, NT5C2, NTF3, NTNG2, NTRK2, OLFM1, OPRD1, OPRK1, OPRM1, OXCT1, OXTR, PACSIN3, PAG1, PAH, PCDH8, PCLO, PCP4, PCSK1, PDE5A, PDZRN3, PFDN6, PHTF2, PIK3R1, PITPNM1, PLCL2, PLP1, PML, PMM1, PMP22, PNPLA8, POC1B, POMC, POU3F2, PPARA, PPARG, PPP1R1B, PPP1R9B, PPP3CB, PPP3CC, PRDX2, PRDX6, PRKAG2, PRKAR1A, PRKAR2B, PRKCB, PRKCD, PRRT1, PTCHD1, PTEN, PTGIS, PTGS1, PTGS2, PTK2, PTPRM, PVALB, QKI, RAB32, RARB, RARG, RB1CC1, RBFOX1, RCAN2, RECK, RELA, RELN, RGS12, RGS4, RGS7, RIMS3, RIT2, ROBO1, RPS19BP1, RTF1, RTN1, RTN2, RTN4, RTN4R, RUSC1, RXRA, RXRB, RXRG, RYR2, S100A1, S100A6, SAMTOR, SAP30BP, SCD5, SCG2, SCG5, SCN10A, SCN11A, SCN1A, SCN1B, SCN2A, SCN2B, SCN3A, SCN3B, SCN4A, SCN4B, SCN5A, SCN9A, SCTR, SEMA3A, SEMA5A, SERPINI1, SETD1A, SEZ6, SHANK2, SHANK3, SIGMAR1, SIRT1, SLC12A2, SLC12A5, SLC12A9, SLC17A7, SLC18A1, SLC18A2, SLC1A1, SLC1A2, SLC1A3, SLC26A7, SLC26A8, SLC31A2, SLC35F3, SLC5A7, SLC6A1, SLC6A2, SLC6A3, SLC6A4, SLC7A11, SLC9A9, SMAD4, SMARCA2, SNAP23, SNAP25, SNCB, SND1, SNRK, SNX27, SORBS3, SOX10, SOX5, SP4, SREBF1, SREBF2, SRR, SST, STAC2, STMN2, STRA6, SULT4A1, SV2A, SYDE1, SYN2, SYN3, SYP, SYT1, SYT2, SYT3, SYT4, TAGLN3, TARBP1, TAX1BP3, TBR1, TCF4, TCF7L2, TEKT5, TF, THBS1, TLR5, TMC4, TMLHE, TMTC1, TNF, TNIK, TRAF3, TRAK1, TRANK1, TRERF1, TRIM26, TRRAP, TSC2, TSPO, TSPYL1, TTBK1, TTR, TXNIP, TYMS, UBE2V2, UBE3A, UPF3A, VAMP1, VPS39, VSNL1, WDR11, XDH, YWHAH, ZC3HAV1L, ZFAND3, ZFHX3, ZNF215, ZNF7, ZNF804A, ZSCAN9

Column: 41467_2022_33140_MOESM7_ESM.xlsx-322320_3_data_set_6842451_rh6lh-stroke
Caption: Based on manually curated information in the Ingenuity Pathway Analysis (IPA) database (Supplementary Data **4**)  Supplementary Data 4
Genes (273): ABCA1, ABCC8, ACE, ACHE, ADA, ADCY8, ADIPOQ, ADRA1A, ADRA1B, ADRA1D, ADRA2A, ADRA2B, ADRA2C, ADRB1, ADRB2, AGTR1, AIFM1, ALB, AOC3, APOA1, APOB, APOE, APOH, APP, AR, ATP1A1, ATP1A4, ATP2C1, ATP4A, ATP4B, BCHE, BCL6, CA1, CA12, CA13, CA14, CA2, CA3, CA4, CA5A, CA5B, CA6, CA7, CA9, CACNA1B, CACNA1C, CACNA1D, CACNA1F, CACNA1S, CACNA2D1, CACNB1, CACNB2, CACNB3, CACNG1, CARTPT, CCR5, CD36, CDK5, CHRM1, CHRM2, CHRM3, CHRM4, CHRM5, CHRNA1, CHRNA10, CHRNA2, CHRNA3, CHRNA4, CHRNA5, CHRNA6, CHRNA9, CHRNB1, CHRNB2, CHRNB3, CHRNB4, CHRND, CHRNE, CHRNG, COL4A1, CST3, CXCL16, CYBB, DDC, DHPS, DLG2, DRD1, DRD2, DRD3, DRD4, DRD5, EDN1, EIF2A, ENG, ESR1, ETS2, F10, F13A1, F2, F2R, FABP3, FAS, FER, FN1, GAA, GABRA1, GABRA2, GABRA3, GABRA4, GABRA5, GABRA6, GABRB1, GABRB2, GABRB3, GABRD, GABRE, GABRG2, GABRP, GABRQ, GABRR1, GABRR2, GABRR3, GCG, GLP1R, GLRA1, GRIA1, GRIN1, GRIN2A, GRIN2B, GRIN2C, GRIN2D, GRIN3A, GRIN3B, GRN, HDAC9, HMGCR, HRH1, HTR1A, HTR2A, HTR2B, HTR2C, HTR3A, HTRA1, IGF1, IL18, IL1R1, INS, INSR, IRF3, ITGA2B, ITGAM, ITGAV, KCNH2, KCNH7, KCNJ11, KCNQ1, LIPA, LMO4, LPL, LSR, LY96, MAPT, MAT1A, MEPE, MGAM, MMP9, MTHFR, MTR, NEFL, NFKB1, NGFR, NNMT, NOS2, NOS3, NPC1L1, NPL, NPPA, NPPB, NPY, NR3C1, NR3C2, NRP1, NTRK2, OLR1, OPRD1, OPRM1, ORAI1, P2RY1, PCSK9, PDE10A, PDE3A, PDE3B, PDE4B, PDE4D, PDE5A, PDE7A, PDE7B, PGR, PLA2G7, PLAT, PLK2, PPARA, PPARG, PRKCB, PROCR, PROS1, PRTN3, PSPN, PTGES, PTGS1, PTGS2, PUM3, PYGL, RHOA, RTN4, S100A12, S100A9, S100P, SCN10A, SCN1A, SCN1B, SCN5A, SCN9A, SCNN1A, SCNN1B, SCNN1G, SELENOS, SERPINA1, SERPINC1, SERPIND1, SERPINE1, SIGMAR1, SLC12A1, SLC12A3, SLC16A6, SLC18A1, SLC18A2, SLC1A2, SLC25A38, SLC5A2, SLC6A2, SLC6A3, SLC6A4, SNAP25, SNCA, SOAT1, STIM1, SV2A, TFPI, THBS1, THBS2, TINAGL1, TNF, TNFRSF12A, TNFRSF1A, TNFSF12, TNNT2, TP53, TSPO, TUBA4A, TUBA8, TUBB1, TUBB2A, TUBB4A, TUBB4B, TUBD1, TUBE1, TUBG2, VCAM1, VEGFA, VKORC1, VSNL1, VWF, XDH

Column: 41467_2022_33140_MOESM7_ESM.xlsx-322320_3_data_set_6842451_rh6lh-white_matter_abnormality
Caption: Based on manually curated information in the Ingenuity Pathway Analysis (IPA) database (Supplementary Data **4**)  Supplementary Data 4
Genes (148): AARS2, ABCD1, ABCD2, ACER3, AIFM1, AIMP1, AIMP2, ALB, ALDH7A1, ALOX5, APOE, ARSA, ARSB, ASPNAT, B4GALNT1, BCS1L, BDNF, BICD2, CAV1, CERS2, CLCN2, COL4A1, COX10, CSF1R, CTC1, CYP27A1, CYP7A1, CYP8B1, DARS2, DEGS1, DHODH, DLD, ECHS1, EDN1, EIF2AK3, EIF2B1, EIF2B2, EIF2B4, EIF2B5, FLOT2, FOXRED1, GALC, GFAP, GJC2, GOLPH3, GPM6B, GRK2, GTF2H3, HEPACAM, HIKESHI, HNF4A, HSF1, HSPA5, HTRA1, HYCC1, IARS2, IKBKB, IKBKG, IL6, IREB2, KIT, L2HGDH, LMNB1, MAN2C1, MAP3K12, MAPT, MARS2, MLC1, MOG, MPV17, MRPS34, MT-ATP6, MT-ATP8, MT-CO1, MT-CO2, MT-CO3, MT-CYB, MT-ND1, MT-ND2, MT-ND3, MT-ND4, MT-ND4L, MT-ND5, MT-ND6, MTFMT, MYRF, NDUFA10, NDUFA12, NDUFA2, NDUFA9, NDUFAF2, NDUFAF5, NDUFAF6, NDUFS1, NDUFS3, NDUFS4, NDUFS8, NDUFV1, NFKBIA, NKX6-2, NR1I2, NR3C1, NTRK2, OPRL1, PEX2, PEX7, PHYH, PITPNA, PLAT, PLEKHG2, PLP1, PNOC, POLG, POLR1C, POLR3A, POLR3B, PPT2, PSAP, PTGS2, PTPN9, PURA, RAB11B, RANBP2, RRM2B, SCO1, SERAC1, SHANK3, SLC10A1, SLC13A3, SNAP29, SRGAP3, ST3GAL5, SURF1, TARDBP, TF, TGFBR2, TIMMDC1, TLR2, TMEM106B, TMEM107, TMEM63A, TNF, TSC1, TUBB4A, TYMP, UFM1, UPP1, VPS11

Column: 41467_2022_33140_MOESM7_ESM.xlsx-322320_3_data_set_6842451_rh6lh-Zellweger_syndrome
Caption: Based on manually curated information in the Ingenuity Pathway Analysis (IPA) database (Supplementary Data **4**)  Supplementary Data 4
Genes (15): ABCD2, ABCD3, PEX1, PEX10, PEX11B, PEX12, PEX13, PEX14, PEX16, PEX19, PEX2, PEX26, PEX3, PEX6, PUS10
